Gene lists read by software from the paper's tables and supplementary files (Rummagene). Names were converted to human gene symbols, whatever the organism studied; row order is not kept.

Genes (213): SMOX GASK1B BDNF SPHKAP SPTSSB PDE11A SIM1 SLC1A3 MECOM LRRC26 CDH6 GRIP2 TMEM64 AKR1D1 JAG1 IGSF9 HMGCS2 AKR1B10 NTN1 NR5A2 VCAM1 SELENOP CMBL NSG1 PKDCC ADGRD1 LRRC61 ANPEP SOX15 DUSP15 FREM2 MMP23B ANKS4B RNASE1 C10orf95 SNCA PLCD1 ONECUT1 GNB4 SULT2A1 MMP24 FGFR4 NDRG1 GJB1 SMLR1 FRMD6 FDXR PLCL1 DPYSL3 INKA2 HAPLN1 DPYS TFAP2A LYST CLDN18 VIM AGMAT CEL ALDH3A2 KEL PIWIL2 SOX9 DDB2 ARHGDIG IQGAP2 CRIP3 ALDH1A1 SLC39A5 PUS7L ABCA7 NEURL1 GPM6A GLDC ATP6V0D2 HKDC1 HMOX1 SLC16A6 CROT MEIS1 VASH2 IGDCC3 SLN SARM1 WASF3 CACHD1 SPTLC3 ARL4C ANKRD33B C2orf72 SERPINF1 IGSF1 GPX2 MOB3B SLC4A8 FTCD NECAB1 SESN1 HRH2 GLYCTK TMEM144 TMEM255A RNF212 GUCY1A2 TYMS MTTP NEFH ILDR2 SLCO2B1 MESP1 TENT5C CLIC6 RAMP2 KCNIP4 NEFL TSPYL5 KITLG UBASH3B COL22A1 SLC39A4 ZNF367 SLCO1A2 FAT3 SESN3 DDC SRGAP3 DLK1 RBMS3 RBM46 IGF1 GRHL2 TSPAN33 SYTL1 SRPX PLA2G12B GPCPD1 NRGN ALDH1A3 TRIM9 PDGFD RAB15 GSTA2 UPK2 PLCB1 REEP1 ACOX2 WWC3 B3GALT1 SPX TFF3 ST6GALNAC1 TCEA3 SLC16A9 TMSB4Y DLL1 AVPR1A NYNRIN SH3RF2 OXT DOCK9 PHLDA1 AMHR2 FAS HAAO UAP1L1 SPP1 CALHM6 IL6R AHNAK2 SLC68A1 TMPRSS13 YBX2 SEMA3C TRNP1 CEBPA OLFML3 DPEP1 EPO CRYM THRB RFLNA SOCS1 ROBO2 WIPF3 NECTIN1 CTSF TMEM82 TBC1D4 TMEM74B SBSPON RPP25 GSTA1 HPD LYPD1 IRAG2 NID1 ABCG2 AOX1 ADAMTS9 ZNF488 BATF3 KLRG2 NKD2 PPP1R14A C3orf52 LGALS2 ATP7B ASPH ELFN1 NCAM1 MAPK4 CREB3L3 MR1 E2F1
Column: EMS151900-supplement-Figure_7_Source_Data.xlsx-HLC_D14_DEG-Logfold_change_threshold_1_0_1

Genes (923): CITED4 GRPR IFIH1 E2F8 PLCE1 ANGPT2 L1TD1 MYL9 PODXL PROCA1 PLSCR2 CDCA5 SMAD6 EFEMP2 IGSF21 ITPKB RFX2 DAB1 VRTN NNMT TRPC4 BST2 ZNF519 FLRT2 SUSD3 TRPV1 INHBE C1orf21 RIMS2 AGL EYA2 HHEX ZMAT1 ITPRID1 SSX5 TLE2 RNF24 C3 HP SFPQ FBLN2 ATAD5 PITX2 COL9A2 HSD3B1 PRSS2 SMAD7 MSH2 C14orf132 H2BC9 PTK2B LIAT1 FXYD3 RAD51AP1 IFI44L PLAUR CLMB CCDC171 PTMS ACKR3 SLC34A2 BMP2 ZNF107 FICD GSC DEPDC1B SHROOM4 PCSK9 TM4SF5 SYT17 GCNT1 SPDL1 LGALS2 TAC4 PRDM1 SLPI PPP1R16A FGF17 PHKG1 SGO1 GLI2 TAFA4 SFTA2 ANGPTL2 RNF122 PARPBP FERMT2 IFITM1 RXRG CLDN19 SERPINA5 GINS2 SEMA5A PLCXD3 DIO3 TTC39B HERC6 GMPR DPPA4 KIF4A TRMT44 ZNF189 ESPL1 GABRB3 MT1H ROBO3 FRMD4A CECR2 SLC35F3 STC1 BEND5 CAVIN3 PTPN5 HNF4A CLVS2 UNC5D MOK NCAPG SLCO3A1 APOC3 STEAP1B PCDH10 SAMD3 AUTS2 BUB1 SPINK5 GATA5 CEP55 CDK1 BACH2 SARM1 CCDC71L AP3B2 FADS2 SULT1A1 RAPGEF5 CXCR4 AURKA CRIPTO CIT CCDC141 PRSS3 RCC2 HAS2 SMAD9 TRABD2B PTPRT ANTXR1 TNFSF10 CPAP GPSM2 CCNB2 SLN ROR1 ATP11C RGS9 PSMC3IP RCAN2 FAM124A MSH6 CP IGFBP5 HS3ST3B1 ISL1 JCAD LRRC34 GBP1 ZNF730 SAA2 DHFR ANLN TAFA5 SLCO2B1 FEN1 PCDH17 ZNF385B COCH GLCE GINS4 PLK1 SHISAL2A DYSF GATA4 NALF1 PIF1 CCL2 TRPM3 GJC1 CCNA2 ARHGAP11B NREP DPP4 TUBB2B CENPW NDRG4 HMMR ZNF93 GPR37 SPOCK1 NNAT SPOCK3 FZD7 SLC15A3 SERPINE2 RUMY4 RIMKLA PRC1 LIN28A MTSS1 SP5 FZD4 PLAAT2 ARL4D TMEM37 EFNA5 LRRC3 WDR54 PDZD4 CEP70 IFI6 FMO5 TIAM1 DIAPH3 SACK1D NRGN PSMB8 UHRF1 RASSF2 PDE3B TEDC2 PXMP4 RGS8 MYBL2 IHH PARP12 CKAP2 CHEK1 FRMD4B IFI16 NFASC TPM2 EZH2 ETV4 CALHM6 APOL1 SSBP3 SLC2A6 FRZB NODAL PALD1 MCC GALNT17 CCKBR ESRRG SPAG5 MFAP2 SAPCD2 PLPP4 KIF20A SEMA3E ANK2 FOLR1 GREB1 CST4 TMEM176A SLC16A4 KIF18A ENPP1 SLC5A9 TTK SCD5 CTSV HELLS HNRNPD CIP2A NALF2 RASL12 GBP3 SLC2A3 TXNRD2 CDCA2 GLIPR2 RGMA ZNF724 PIMREG TNNC1 SHISAL2B APOL6 TMSB15A NKAIN1 APOA1 KIF20B TRDN FREM1 LRRC75A PLXNA4 VANGL1 OIP5 GPRIN2 RTKN2 RADIL NBPF14 MSMB MTTP LIMD2 RASSF10 APOBEC3G MMP16 RSPO3 ZFP69B LEFTY1 TUBA1A GUCA2A GREM2 DOCK8 SLC15A4 PREX1 DBF4B TNFSF14 CXCL14 IL34 BRCA2 KIF26B CUBN TRIML2 ARHGEF4 OXTR FGF12 ZBTB8A SPATA6 IFI44 LYPD6B CKAP2L EPHA4 AIF1L LMNB2 LMNB1 ANKDD1A PLEKHO1 DLGAP1 KCNK10 KRCC1 MIS18BP1 CCDC40 DNMT3B DACT2 BRCA1 CCDC74B GNG11 BMP6 FJX1 OAS1 FST TRIM59 ZNF37A NUF2 GFPT2 FAM20A CEP135 INCENP LRRCC1 UBE2C MYL3 NASP ITGB8 DEPDC1 PHF21B CD40 SFRP1 MCM7 UCP2 CCNB1 ZCCHC24 HMGCS2 IGF1 PRR4 ERBB4 SOX21 ARHGAP11A BIRC5 CDCA7 FAM227A CCK PRKCQ PSMB9 CENPN MPPED2 HSD11B2 CYP4X1 ADAM28 KLF12 GLT1D1 TNFRSF25 TBX3 KLHL23 MGAT3 CDC6 CADPS WDR86 SKA3 GRAMD1B SEMA3A MEX3A RASGRP1 RSAD2 HABP2 TEAD2 PSIP1 CNNM1 KIZ ZBED3 CELF4 CYYR1 ZNF618 TMEM220 TRIM17 ZIC2 SLITRK2 CDC25B MXD3 MELK FANCD2 CHD1L SYNC KIF23 BLM TVP23A FAM111B IFIT3 MAMDC2 SRSF1 ACVR2B ANP32E EDNRA ADAM19 MYL7 TTN FBXO5 GATM CGNL1 PARP10 AUNIP CLDN11 PHACTR1 IFI27 KNL1 CA14 CMPK2 HJURP APOLD1 PMEPA1 SKIDA1 ROR2 GNG2 SGO2 RRM2 ZFP14 ZCCHC18 CLSPN DENND2B SOX17 TCTN2 RBM3 SCT SHF SMLR1 PCOLCE2 ANXA8L1 TSPYL4 CCDC150 GPRC5B CDC20 CALCR FOXM1 IL2RG RMI2 MYCT1 SPTLC3 PHF14 ZNF660 ELMO1 NUDT1 KNSTRN C21orf58 IFIT1 ZNF813 CRLF1 TMPO GJB1 KCNG1 NLGN4X ZNF558 CFI ADAMTS19 KLF7 SLCO2A1 CST1 SOX11 FILIP1 SLCO5A1 IFIT2 VEPH1 MXRA5 AP4M1 TROAP ELAVL4 ORM2 E2F1 KRT6A CTXN1 KCTD12 KIF18B APELA LRRC7 CCDC81 LGALS1 NUAK1 HBE1 UGT3A1 IGSF10 KRT7 ARMH4 MXD4 LRRC2 TMTC1 PIK3AP1 AMOT ORC6 SPMIP5 SLC6A4 EOMES FGF8 LEFTY2 PGC RPRM SMAGP NBPF20 PNPLA3 SPRY2 SCUBE1 HMGA2 CCDC181 CHCHD2 B3GNT7 XXYLT1 TSPAN33 TACC3 ZWILCH LRP12 DTL ADCY2 RASGEF1B VIL1 SBSPON SLC8A1 FANCA MKI67 CER1 CEP112 WDR76 PODN JADE1 NTN4 SDCBP2 PCLAF NEXN SQLE COL9A3 PSRC1 PRICKLE1 TPX2 BHLHE22 VCAN ZNF48 TUNAR SLC22A3 NLRP1 SEMA5B SALL1 HNF1B PRR11 SLF1 ZNF608 ANGPT1 TMEM176B ANKRD36 SP8 SPC25 TRPM2 OAS2 DZIP1L RTP4 MX2 MAPK10 SORL1 DNAJC22 CUX2 TMEM232 RAD51 NUSAP1 C13orf42 TFF1 MB AURKB PDE6B CEP19 HESX1 WFDC3 C19orf33 CPM FUT2 CDKN3 ADAMTS18 ETV5 KCNK12 SH3GL3 OSCP1 RTN2 MT1G CAMKMT MGST2 ELOVL2 FGFR3 TVP23C TMEM63A IGFBP3 ZC3H4 BUB1B PORCN KIFC1 PPM1N SPRY4 PLXNA2 VASH2 LXN BMPER DYNC1I1 ZNF792 RGMB SORCS1 ARHGEF15 DONSON DNAAF4 DYNC2I1 OLFM1 LZTS1 GRIN2B YPEL1 PDGFRA ZNF385D GABRE ZIC3 IFITM2 DDX60 PLLP MIXL1 SKA1 NLRP2 EPB41L2 KIF26A DPYSL2 LYPD6 OTX2 MND1 CDC25C CRYM RAB42 TMEM100 MAFB PABIR3 LGALS3BP DDX60L GRIA3 KCNK5 FANCI ARHGAP40 ORM1 ZNF630 IL17RD ZNF521 SMIM10L2B CD34 ZIC5 TRMT9B NCAPH ACOX3 AJAP1 FGFR1 LGALS9 CDC25A ZNF765 TOP2A CENPH CENPE PAQR5 BORA MCM5 KCNJ3 CCNF FAM222A AZU1 LGR5 SSTR2 ASB5 PITX1 DLGAP5 USP18 ANKRD36C ST6GAL2 DUSP7 KANK2 ST8SIA4 CENPU KCNQ2 TMEM106A FOXH1 PTGES3L DDIT4L EPHB2 ACTC1 MYCL PTPRS GTSE1 TAL2 FABP1 SHCBP1 IGLON5 ANKRD37 IFT81 EFR3B FAM184A ZWINT CDCA7L GAL ZSCAN1 HLX RTL9 KHDRBS2 KIF15 RACGAP1 CCDC80 MNS1 ST3GAL1 APOBEC3F DPYSL4 TNNT1 ASF1B ALB CDCA3 RFX6 SHISA2 UNC93A CALB1 PAQR4 KIT NES PTPRG FXYD6 TRIP13 MCM4 SLC7A8 NEK2 CENPF CCDC34 MT-ND6 SERINC5 TRA2A SLC37A4 MACROH2A2 TRIM14 RNF152 DOK6 COL27A1 WFIKKN1 RGS6 C4orf46 PIK3R5 ONECUT2 SLC26A2 CDH13 RBM24 SDC3 ATP8A2 SLC37A1 BCL7C CENPK SERPINB9 MT1F LEAP2 C2orf72 RNF125 TK1 SAMD11 ARHGEF39 PLAC9 CAV1 GPR161 MEIS3 LDLRAD3 VWF ANKRD36B SYT10 GPC4 CYP26A1 RIPPLY3 KIF2C RGS5 LRP2 CDCA8 AOX1 FAM86B1 GCNT4 TET1 CAPN13 EGLN3 DRC11 IFT22 DNMBP ANKS1B LNP1 GNAZ RORA PAX6 SP100 CRMP1 MAP2K6 MYL4 MRAP2 FMN2 ARHGAP28 LTBR MCF2L2 CCDC138 APCDD1 CARD16 VCAM1 SCUBE2 CRPPA FZD8 RIGI SBK1 KIF12 ZNF667 LOXL2 DPPA3 EPHX2 DSCC1 FAM167A CCDC152 TLN2 CFAP46 DUSP4 MYCN FAM78B CHAF1A C20orf204 TMEM121B HLA-DPB1 RASL10B GPLD1 S1PR3 TRPA1 XRCC2 CFAP95 PTCHD1 ID4 ASPM IFI35 RGN OAS3 LRRIQ1 YPEL2 HNRNPA1L2 KIF14 POC1A HMGB3 MCM10 SLC38A5 PYCARD ZFP42 GPM6B SHH NDC80 CCDC18 PDZK1 SCN7A SMC4 DENND2C SALL4 VIPR2 KIF11 SPC24 ADAMTS12 TMPRSS11E CNTNAP2 ESCO2 MMS22L TMEM150C NCR1 BRIP1 TSPAN12 GDF11 NOG NDRG1 LOX NOS2 GPSM3 SPRED1 ZNF248 NPY TCF19 GSDMD ACTA1 MAD2L1 SERHL2 LHX1 SYTL5 MYOCD CEP162 MARCHF11 FAM181B IQGAP3 DSCAM
Column: EMS151900-supplement-Figure_7_Source_Data.xlsx-HLC_D17_DEG-Logfold_change_threshold_1_0

Genes (307): ZMAT3 MACC1 PGCKA1 PSD3 CYP1A1 HAO2 RAB32 EPB41L4B NRG1 HSPB8 DEPTOR MLPH RNF212 TMEM225B PIM3 CTNND2 TMEM255A CDKN1A PLAAT5 B3GNT8 PGF ABCA7 COL6A1 FOXN2 IGF2 BATF3 CFD SLC7A2 SIRT2 TBC1D4 ZNF165 GDF15 REEP1 HEXB CLSTN2 HAPLN1 TMCC2 ELFN1 TACC2 PARM1 F12 SLC30A2 CTSF PROC HCAR3 CCDC68 CSF1 ERVMER34-1 C5 LIN7A ALKAL1 GOLT1A COL1A1 NID1 GADD45B FSTL3 RRAD MESP1 FOS BCAM AKR1C3 TTC39A ATP6V0D2 CNTN3 METRNL DUSP2 RCL1 BACE2 CTSA DGKA SERTAD1 MANBA ERP27 TFRC SIM1 SFN NPW CLTRN PIDD1 THSD7A ACTA2 IL17RE TBC1D7 ABCD3 F2RL1 UXS1 DPP7 COL6A2 BBS9 PROSER2 SSBP2 BDNF APLP1 FAM131C AKR1C2 NEURL1 SNAI2 FOSB CXCL2 NLRC5 CXCL16 OTULINL UAP1L1 CMTM8 DGCR6 OVGP1 NKD2 IRS2 ANKRD29 RDH13 SLC39A4 AEBP1 GPR87 SPTSSB ALDH1A1 EGR1 HES2 H2BC11 PLXNC1 SULT2A1 HABP4 GPX2 MOBP GAA NECAB1 BHLHE40 FAS EFNA1 GRIP2 TTC39C RPP25 CSF1R NPC1 RAB6B WNT4 RGS20 HYI BTG3 SLC25A16 SPINK13 IRAG2 NAPA GCLC RBP4 PTGER4 HAGHL CEBPD IRF2BP2 NEFM PIGZ SLC29A1 CEBPA MAFF COBLL1 DUOXA2 COL14A1 SAMD4A SDSL SPHK1 HSBP1L1 MTLN EDIL3 SPINK1 CLDN18 RNLS CLIC6 PSTK MORC4 SCG5 SYTL1 SQSTM1 ICAM1 CDH12 LAYN OSGIN1 NUDT9 PKN1 CPS1 SLC19A3 PWWP3B FOSL1 CPEB4 CDO1 MSANTD3 CATSPERG SLC12A4 ELF3 MAPK4 CPQ CSF3R RRAGD IP6K3 CPED1 FABP3 TFPI2 PAPPA DBP DUOX2 CYGB ANO1 PXDC1 NEFL RTN4RL2 RND3 PLIN2 PPM1L EGR2 PIK3C2G FAXDC2 PER1 AHDC1 PALMD PIWIL2 HPX CPA2 PLXND1 DDB2 MGMT FRRS1 PLK2 H2BC21 PPP1R1A SUGCT H2BC5 CD82 BIK LYPD1 ART5 NEDD4 RBM46 SULT1C2 TFAP2A SHISA4 LYST RAMP1 RGCC LRRC26 ATAD3C LEPR RAB29 FEZ1 ABCA12 NAAA PLA1A ZNF419 GPR137B ANKRA2 PHLDA1 KLF9 STOM PUS7L SUCLG2 ZC3H12A KISS1 CEP85L SNX8 DDC GPNMB RIT1 PLPP2 TSPO TSPAN7 INPP5D CPPED1 ATP6V1C1 BLVRB IL6R ZNF467 DNAJC12 HDAC9 RIPOR2 RHOU SPON2 THBD GUCY2D ANGPTL3 RRM2B EFNA3 PTPRE LSAMP HIVEP2 GPM6A GPR160 NQO1 PRSS22 TGFBR3L LAMA3 TM7SF3 CDH1 RASD1 NR4A1 H2AC25 PLA2G4A SPRYD7 SDHB CHST2 DUSP15 ZNF503 DUSP10 ARHGEF28 CCDC51 EEF1AKMT1 CEL MOB3B G6PD AKR1C1 KLHL5
Column: EMS151900-supplement-Figure_7_Source_Data.xlsx-HLC_D17_DEG-Logfold_change_threshold_1_0_1

Genes (966): SPAG5 LFNG CACNA1H HABP2 KLF12 WWOX MXRA5 SP8 SLC7A8 LZTS1 TSPYL4 SRSF1 GPM6B MSI1 CER1 GABRB3 ICOSLG YPEL1 LAPTM4B ROR2 CXCR4 TAFA5 LRRC3 BLM PCSK9 KCNJ3 BCL2L12 TRMT44 FAT3 ALB NEFL CDCA7L CYP27C1 RUNX1T1 CCDC34 PLTP C1QTNF4 IGSF9 GLMN GALNT17 TACC3 H2BC9 DOK6 DMD PLSCR2 OAS2 SGO2 CLDN19 CENPK TCEA3 BORA TRPC4 NME5 PAQR4 SFRP1 SLC25A18 LRRIQ1 KHDRBS2 NKAIN1 SLN SOX17 TNNC1 NCAM1 MAMDC2 PIK3R5 FBXO5 JAZF1 MELK GATA5 STEAP2 ZNF608 HBE1 SHROOM4 CYP26A1 FAM78B PCBP4 AOX1 TCF4 MTTP ATAD5 GATM IL34 SMAGP CKAP2 LGR5 DERL3 CCNF PTN IFITM1 UCP2 WDR54 PNCK PTGES3L RASGRF2 DUOX2 RNF212 LGALS9 TRABD2B KEL PTCH1 FBLN2 TOP2A RRM2 PCDHGA10 PCLAF CCNB2 KLHL23 RNF122 AIF1L COLEC12 DZIP1L ANKS1B MCM10 ESRRG PTPN5 MMP16 EYA2 GREM2 CDKN3 SSX5 KNSTRN XXYLT1 C4orf46 PRR11 MEF2C CDCA3 CEP55 DLGAP5 CLVS2 LEFTY2 IRX3 CDK1 PCP4 PAX6 PTPRS MIS18BP1 ANKRD36C SHF TRPM3 RANBP17 LRIG3 FOXC1 FOXM1 FAM111B GPR161 SEMA3A PDGFD AUNIP CD200 CCK TSPYL5 NRGN GNG2 EPO FRZB GUCY1A2 LMNB1 PCDH17 EZH2 PITX1 S1PR2 PLAC9 VIPR2 OTX2 HMGA2 IL1RAPL1 EPHA4 SPRY1 BUB1B FAM222A RHNO1 CDC6 CRMP1 ADAMTS12 SSBP3 HNRNPM ARHGDIG PRIM1 DUSP4 DACT2 RASL12 PLPP4 ANXA6 CDC25B CEP78 FZD2 ACTC1 IFI6 OAS1 CDCA2 IL2RG KCNG1 SYTL5 CYYR1 MYOCD TIAM1 ETV4 NR6A1 AURKB PCDH10 MSH2 MZT1 SGO1 CRLF1 NALF1 ANKDD1A NEK2 LIMD2 SLC39A4 CENPM TLE2 RARB C1orf21 GINS2 BCL7C H1-4 SNCA TESC SKA3 NDC80 SORCS1 FANCI CAMKMT GUCY1A1 ZWILCH DKKL1 RGS8 PRICKLE1 STEAP1B KIF15 TMEM232 ADAM28 MT-ND3 ASB5 PITX2 TTK ENPEP RASGEF1B SH3GL3 MT-ATP6 PABIR3 CHEK1 IGFBP5 CDCA5 DYNC2I2 SPRY2 ZNF521 RCAN2 USP51 ZFP14 SEMA5A CDT1 NREP ZNF385D CKS2 SERHL2 CALHM6 CMPK2 WNT3 MXD4 WDR86 NUSAP1 UBE2C LRRC61 POC1A PLCXD3 NNAT SCN7A GNG11 KCNK5 IGF1 AJAP1 CCDC181 COL4A3 CFAP95 PLPPR3 H1-3 SAMD11 OIP5 FAM181B GYPC ZWINT SPATA6 SYNDIG1 FANCA CLSPN MEIS1 PSMB9 APELA HS3ST3B1 FOXH1 TSPAN33 ZNF730 RIC3 PDZD4 CENPA APCDD1 PARPBP PNPLA3 CCDC74B ESPL1 PORCN FGF17 NUF2 CKAP2L B3GALT1 MYBL2 OLFM1 CCDC150 TFDP2 AP3B2 GNAZ RIGI DDX60L ACOX2 S1PR3 ZNF792 MARCHF3 PRDM1 ANLN ROBO3 CENPN MCM5 SYT10 NSMCE3 CENPF SBK1 MIXL1 SLC2A3 PRKCQ PLK1 ELOVL2 DYNC1I1 KIFC1 CCKBR NLRP1 NMRK2 FBLN1 NOS2 TCF7L1 NECTIN1 NOG AURKA HNRNPA1L2 HYCC1 FREM2 IGFBP3 SLC35F3 XRCC2 MT-CO3 NCAPH NCR1 SKIDA1 YPEL2 APOLD1 MXD3 NFASC ESCO2 ST6GAL2 CAVIN3 PLA2G12B CCNB1 MMS22L LRP12 HMGCS2 PREX2 ZCCHC18 MPPED2 ARHGAP11A EGLN3 KCNK12 SSTR2 MND1 CDC25C PARP10 CHD1L GRPR MFAP2 ITM2A CDH8 SHISA9 PLCD1 MOK ONECUT2 CENPU VASH2 HRH2 FGFR3 TMTC1 TAL2 GAL FGF8 ZFHX4 SLC16A6 ELMO1 CCDC171 MSMB FAM227A ELAVL2 MARCKSL1 ZFR2 MCM4 KIF20B AP1S2 IGSF21 IQGAP3 ITGA9 CHRNE ZNF385B SHISAL2A CHAF1A ACOX3 PALD1 RFLNA RIMKLA SCT SLC5A9 SEMA3E PTTG1 ARHGEF4 DNMBP AMOT MKI67 NODAL HMGN2 LRRC34 TNFRSF25 B3GNT2 SLCO2A1 RGMA PDGFRA DIAPH3 PIMREG SOCS1 APOBEC3G GSC TRIM59 ADAMTS19 SIX3 TRIP13 RBM24 TK1 FAM167A BRCA1 C13orf42 MEIS3 CDC20 TCTN2 RIPPLY3 SLC8A1 NASP TLN2 CALB1 ARHGEF40 CCDC30 C14orf132 MGAT3 SMAD9 RXRG GDF11 IHH ST8SIA4 IFI44L SPOCK3 PIF1 PTPRT TRDN CD34 ZNF519 COL1A2 TUNAR SEMA6B COCH COL27A1 RBMX ARHGAP11B B3GNT7 DACT1 RTL9 GLIPR2 FGFR1 DDIT4L MX2 SLC6A4 DAAM1 GRIN2B ZIC5 CRIPTO CENPH SLC37A1 SOX21 RTKN2 TNNT1 LDLRAD3 CDH6 CCNA2 CCDC141 SLF1 SIM1 FAM184A PROCA1 MRAP2 CTNNBIP1 ASPM KNL1 TSHZ2 RNF125 PSIP1 GAS7 IFT22 CUBN ANGPT2 PRSS2 MAP2K6 FLRT2 GCNT1 PHF21B PDZRN3 C20orf204 GUCA2A GLT1D1 HELLS TVP23C NTN1 CNTNAP2 SPOCK1 SOX11 MCF2L2 ITGB8 SLCO1A2 DNAAF4 ZNF107 FADS2 CST1 FAM124A SLCO3A1 LYPD6B MCM6 NPY FJX1 TRPA1 SHISAL2B NCAPG SERINC5 MNS1 TPX2 GTSE1 SRARP KIF14 GRAMD1B INTU LEFTY1 COL19A1 FRMD4A DHFR CRABP2 GRIP2 UNG KIF18B RGS10 ITPKB RASL10B MAPK10 HMMR PPFIBP2 TCF19 MYCN KIF5C CARD16 COL9A2 PLXNA4 SAA2 LIN28A TMSB15B DIO3 CCDC40 SKA1 HAS2 OSBP2 MCC KIF4A CELF4 RNASEH2A ZNF93 ZNF724 ANGPT1 RAMP2 ZNF43 CA14 CTXN1 RGS5 ZNF813 BEND5 ROR1 RGS2 IFI27 SP5 LYPD6 BIRC5 SHCBP1 KIF26B DNMT3B PCOLCE2 BTBD3 FAM86B1 RADIL CEP162 TMPRSS11E BMP6 EPHB3 ANKRD36B NUAK1 SCUBE1 IL17RD KCTD12 C21orf58 SHISA2 MYCL CNNM1 PMP22 HJURP APOA1 TMSB4Y IGDCC4 DSCAM CA2 CCDC81 SLC38A5 HNF1B ISL1 CLDN11 NOTCH3 KIF2C FGF12 CUX2 HLX CSRNP3 PREX1 DBF4B TEAD2 H2AC20 RGMB LRP2 DLL1 HHEX CGNL1 CIT IFIT2 CTTNBP2 ASF1B FGFR2 VRTN COL9A3 CENPV ARHGEF15 RSPO3 CST4 UGT3A1 TTN YBX2 OSCP1 SPMIP5 DSCC1 GMPR ITPRID1 CEP112 L1TD1 PODXL2 SELENBP1 UBE2S GPLD1 ELFN1 VASH1 CYP4X1 FEN1 RCOR2 KCNK10 MT-ND4 ADAM19 MT-CYB MYCT1 PRRG3 TFF3 ARRDC4 CPAP TAFA4 SORL1 BRIP1 FSD1 SALL4 CEP135 RTN2 CXCL14 USP18 EFEMP2 GLI2 COL22A1 SMAD6 ANKRD36 LRRC7 SERPINB9 FOXJ1 GINS4 MT-CO1 RFX2 ERBB4 NR0B1 MYL4 SLC22A3 DPPA3 PLCL1 AUTS2 ZSCAN1 ZNF738 EPHB2 TMCC3 COL2A1 PSMC3IP CDH13 RAD51 FAM13C KIT TNFSF10 PSRC1 TGIF2 AP4M1 CCL2 TUBA1A C3 TMPO POLR2J2 IGLON5 FMN2 DPYSL4 ACKR3 MCM7 MAFB DTL GJC1 PUS7L VWF NUDT1 IGDCC3 ARHGEF39 OAS3 FAM161A FAM20A EFNA5 ATP11C ANK2 EFR3B TMEM150C COL5A2 ALPL RNF152 MGST2 RFX6 ZNF765 RSAD2 LTBP1 EDNRA PHACTR1 SAMD3 CP CDC25A SERPINE2 CEP70 UGT3A2 NPL FBN2 BMP2 PLEKHG4B SYT17 RAPGEF5 TMSB15A TET1 UBE2T VEPH1 DUOXA2 KCTD16 CTSF RACGAP1 ANGPTL2 CADPS PLAGL1 AZU1 GPR82 CCDC138 IFITM2 MARCHF11 NEXN RAD51AP1 SLC16A9 GAL3ST3 HS6ST1 KYNU LRIG1 ZNF385C KIF20A HMGB2 RBM46 RMI2 FANCD2 IFI44 PNMT SPINK5 ID3 SEMA5B RIMS2 LMX1B TROAP FUBP1 BHLHE22 KCNH8 KCNQ2 MSH6 GREB1 KIZ EOMES UHRF1 SPDL1 SAPCD2 NALF2 CDCA4 FREM1 EPB41L2 MNX1 CACHD1 TEDC2 RGS6 ZBTB8A PKMYT1 CCDC152 MYEF2 TMEM121B ZNF660 NLGN4X SH3PXD2A FZD7 SPRED1 FST NECAB1 DEPDC1 KIF18A MT-ND5 TBX3 ANTXR1 ARHGAP28 HERC5 CCDC18 ETV7 TVP23A RPRM E2F8 CENPW SYNC UNC5D BMP7 MACROH2A2 HNRNPD DDAH2 WDR76 TSPAN12 CHST11 CIP2A AMHR2 ZIC2 AHSG MT-CO2 NBL1 PLLP LNP1 IQCK CRYM GPC4 ADAMTS18 CALCR DPEP1 DPPA4 RNF24 GRIA3 SACK1D DENND2C HMGB3 CDCA8 PRC1 DDX60 GPRC5B SPRY4 MIS18A BMPER IFT81 CENPE BRCA2 SALL2 RARRES2 ZIC3 LGALS1 DLK1 PODN MT-ND2 KIF11 PLXNA2 CFAP46 SPC25 PAQR5 FZD8 BUB1 ZFP69B DRC11 FXYD6 KIF23 TAC4 IFIT1 LXN BST2 EPHB6 ELAVL4 KANK2 PODXL RASGRP1 KIF26A SALL1 MANEA UNC79 PTPN13 TNFSF14 SCD5 MAD2L1 CAPN13 MEX3A SMC4 CECR2 MT-ATP8 DEPDC1B DAB1 LIAT1 CHN2 MTUS2 GPSM2 SPC24 DPYS ORC6 ROBO2 HESX1 TFF1 CDCA7 RASSF10 CCDC80 XTBD1 TMEM100 PPM1N ZNF618 LHX1 OLFM2 TXNIP DLGAP1 TNNI3 CTSV LRRCC1 TIPE1 SPSB4 SLITRK2 WFIKKN1 STC1 GPC2
Column: EMS151900-supplement-Figure_7_Source_Data.xlsx-HLC_D23_DEG-Logfold_change_threshold_1_0

Genes (521): TFPI2 ST6GALNAC1 IRS2 OSMR CYP1A1 GABRA2 MOBP ALDH1L2 RRAGD S100P CCN1 EEIG1 LURAP1L NUDT9 ENG MBNL3 ELF3 TACC1 SYBU PDE4DIP RND3 RNF217 DPM3 LPIN2 BATF3 PRSS22 CHPT1 SSH2 SLC15A4 PPM1L RASD1 EPB41L4B SLC16A4 TMEM225B PLCD3 H2BC21 PPARA TMEM106B PGCKA1 EDN1 SLC15A2 RGCC RAB29 SCNN1A MPC1 ADAM15 GIPC2 TRNP1 DOCK5 SERPINC1 H2AC6 CEP85 PIM3 GCNT3 NEFM GPRC5A TGFBR3L CDV3 NEU1 MANBA ALDH4A1 HAGHL SULT1A2 DAAM2 APOB ATP2B4 ARHGEF28 ABAT KLF9 ICAM1 CNTN4 TM6SF1 C1orf115 PLP2 SAMD4A TTC39C MYRF IL13RA1 SNAI2 ADAMTS1 GAS6 ANO1 NKX3-1 ANKRD1 RASL11B SIAH2 H2AJ CDR2L PSAPL1 PIK3C2G TGM2 ITPRID2 KLHL24 GLIPR1 THBD ANKRD29 NRBP2 PPARGC1A EFNA1 GAREM1 TFCP2L1 SPINK1 FADS3 MPZL2 STK17B PTPRJ CCDC68 CREBRF FLNC THRB HKDC1 LDLR C5 LAD1 RAB37 EPAS1 FMOD PXDC1 MLPH NFKBIZ CPEB1 TSPAN15 PARM1 P2RY6 FRAT1 NR1H4 KLF4 PIGZ ECHDC3 FOSL1 PAQR8 CHML MPZL3 CEBPD SH3TC1 UBALD2 PLAC8 CPED1 DEPP1 IDH3A TIMP3 PNP F2RL1 ITGA2 CDX2 TTC39A RAB27A OVGP1 LRP11 HSD3B1 ZC3H12A FOSB ASS1 ABCA5 PLD1 RTN4RL2 SLC17A5 AQP3 ANXA1 KRT7 PTGER4 ANXA8 ERVMER34-1 RNF103 SHROOM3 RETREG1 PHLDA2 LRP10 ERP27 C1QTNF1 FOXN2 OLR1 RDH10 EGR1 RPL22L1 EVA1A WNT5A CTSB EMP3 SLFN5 TBC1D2 ZG16B EGR2 RAB32 CCPG1 DEFB1 CLDN4 H4C8 THBS1 ALDH1B1 TMED5 INPP1 CNOT6L LAMA3 HIVEP2 MBNL1 ADGRG1 SH3YL1 CD9 GAA ALOX5AP JOSD1 CAVIN1 NHERF2 IGSF23 GLS COL12A1 NCF1 HBEGF CAPN5 CSF1 CSF1R CSRP1 TSC22D3 RNF128 EEF1A2 INSR CREB5 MTUS1 PLXND1 ITPKA PYGL GPR157 THSD7A TMPRSS2 TAPBP MYC FSTL3 AIFM2 EPS8 EGFR SLC1A3 MOCOS NFIA ZDHHC14 TRIB3 GALNT18 MBNL2 CLIC5 HECA MXD1 HERC3 PVR CYGB PDPN CDS1 NPNT MICAL2 SNORC H2BC11 BATF AGT ALDH1L1 FABP3 FRAT2 NAAA ARID5B CLSTN2 GABRE H1-2 CAMK2N1 SGMS2 AMIGO2 GFOD1 CPS1 DGKH PXMP4 RHOBTB1 C1S ILDR2 FOS UNC93A MAFF MIA2 SYTL4 DIO1 COL14A1 ACSS3 PTPN3 NLRC5 C5orf24 IRF2BP2 PID1 TSPAN7 H2AC25 ASAH1 JUN PROX1 PALMD NEDD9 CMTM8 PLXNC1 TFRC CAPN2 SIAE IMPDH1 ACSS2 SLC41A2 PIGH GPR155 MAP2 BMP1 ATF3 ARG2 KLHL21 STAT3 TMBIM1 VSIG2 JAK1 RUNX1 TBC1D8B TLCD2 NNT DONSON ARHGDIB ABCC3 TINAGL1 IL6R HGD DTX3L FAM43A TFPI CXCL17 FAM110C LTBP3 LAMP2 LGALS3 GPNMB MT2A SERPINA5 ZNF563 PAPSS2 GDF15 KLB GOLGA4 HPX ETS1 PTPRE PLGLB1 CPT1A LETM2 NPC1 LIMS2 GUCY2D DUSP1 SETD7 APH1B SLC17A9 ITPR3 ERMP1 MLXIPL UNC5CL TRPV6 CPEB2 GPR137B PRKCE ADGRF4 PROS1 DGCR6 MEGF9 AFAP1L1 RND1 TNIK CSF3R RAB11FIP1 CHRD SLC43A1 BHLHE40 F3 ITPKC KCNH2 RGS16 SULT2A1 FCGRT TACC2 RHOU ZNF419 GLRX2 MT1H CCN2 APOL6 SEL1L3 ADGRG6 GNS INHBA ADAMTSL4 DENND2D MT1E IL4R LCP1 SLC20A2 AHR SLCO2B1 IFFO2 MKNK2 FBXL8 OTUD1 VAMP5 SPHK1 NRCAM BTN3A2 CTU1 PRNP FNIP2 CXCL2 SGK2 RFTN1 PKN1 NUPR1 TCIM SNTB2 REEP5 MT1G OPN3 AREG BMAL1 ALS2CL GPAT3 ENDOD1 CITED4 CEBPA FXYD5 CCNJL CBX4 UNC5B ESAM TPCN1 CD55 ABLIM3 PIM1 TMEM156 BCL6 SLC51B SLC30A2 IER5L SLC25A25 MPPE1 MGLL ALPK2 CAST EMP2 SUSD3 HNMT SERPINE1 CYB5R1 F8A1 MYH14 HAO2 TMCC2 CPEB4 BLVRB LTBR PLIN2 TF CAMTA2 GLIS3 ABCD3 SULT1C2 STOM SLC7A2 TMEM38A TRADD AFP SMIM13 NABP1 ITGB6 CDH1 PTPRU ERLN SUN2 SCARB2 CDKN2B TMEM140 NR3C2 AKAP1 JUNB RASSF4 CXCL16 FAM47E MAOA AIG1 ZHX3 RAB6B DUSP5 TMEM51 STX11 CRIM1 HK1 PEX6 HES1 SFXN3 AOPEP SPOCD1 PROSER2 FAM241A SMARCA2 PFKP MFAP3L CLGN FHL2 SMPD1 C1orf116 ID4 H2BC5 KLF13 UXS1 ORAI3 MBL2 RNF187 SYNPO HEXB TFEB IP6K3 TBC1D2B PCSK6 HSD17B2 KLHL5 SPX PWWP3B MAPK13 IRF1
Column: EMS151900-supplement-Figure_7_Source_Data.xlsx-HLC_D23_DEG-Logfold_change_threshold_1_0_1

Genes (1258): SLC29A1 KCNJ3 C1orf21 COL4A6 DAB1 CDT1 HMGB2 DIO3 SNCA PTTG1 CEP19 HNRNPA1L2 CDKN1C E2F8 TUBB2B ZNF385C ZNF43 TSPAN33 KIF18B LRRIQ1 PABIR3 NALF1 LSM4 S100A13 LGALS2 CKAP2L SMC3 SYNE3 IQCK NCR1 DKKL1 SERPINB9 APOLD1 ANGPT2 ARHGEF15 CCNG1 FZD7 ZDHHC2 SLC7A5 PER2 ARHGEF4 XTBD1 FEN1 KCNQ2 CTNND2 VASP ZNF397 DLGAP1 VWF ANKDD1A SHF SLC1A5 BRCA2 CCDC171 FAM184A PNPLA3 FGF17 MMP24 MSI1 ORC6 LRRC61 CCNB2 MYOCD FREM1 ANKRD36C CCDC34 HNF4A LAPTM4B PKMYT1 IGFBP5 AURKA WFIKKN1 IGF1 TTC3 GALNT17 TLE3 MDK LRRC7 TBC1D4 SLC13A3 CCDC138 CHST3 KCTD12 PPP1R1A PLXND1 HES6 FRZB PGF H2AX MFAP2 ARL4C ANTXR1 PLXNA2 IL17RD RASL10B RPL39L PLXDC2 SLF1 PCP4 FOXJ1 SPATA6 FAM227A PLPP3 XRCC2 ZBTB8A CA14 IGLON5 AP4M1 PTCH1 PCSK9 AJAP1 GATA4 UBE2S NCAPG SPMIP5 VASH1 CYP4X1 GIGYF1 CCNB1 ASRGL1 VASH2 DUSP15 NRXN3 ZNF519 ZNF48 DEPDC1B BUB1B UBE2C TAFA2 KIF20A AKAP19 IQGAP3 MAZ SPOCK3 ASF1B PSTPIP2 DYNC2I1 GSC SEMA3E RIMKLA CATSPERG TRIP13 ALDH1A3 GABRB3 SKA3 CPAP IGDCC4 SEMA3A ZNF37A HSPA12A SLCO3A1 RNF212 SLC8A1 PIDD1 HMGB3 CST1 JADE1 DPPA3 GLMN FAM167A PHF14 POU2F2 CENPU RORA HS6ST1 MRC2 RIPOR2 AURKB ADAMTS19 PRTG LBH CCNF EDA NCAPD2 SLCO5A1 PSRC1 CER1 C4orf46 ALPL CLDN11 CNN1 ANKRD33B CEP78 MMP16 NUAK1 STMN3 WIPF3 FAM229B KIF4A SALL1 PRKCQ CKAP2 ANP32E BCL2L12 PRR11 CCDC74B NPPB TOP2A CYYR1 COL9A3 ENPEP STMN1 LRRTM1 CNTN4 KIF26B RASSF2 KCNG1 CXCL14 CDH2 RGS6 GNB4 SPAG5 WWOX GTSE1 KIF1A PLPPR3 SPRY2 GPR37 YBX2 GCSH BCL11A LEFTY2 CYP26A1 NUF2 FZD4 IHH RCOR2 DOCK8 SLN NNAT SH3BGR BIN1 EGF TNNT1 MYBL2 ZCCHC18 TMEM63A COLEC12 SLC2A4RG VEPH1 L1TD1 RGS9 PDLIM7 ZNF454 DAG1 PMEPA1 TMSB15A TSPYL4 KCNK10 DDIT4L ITM2A CSPP1 IGSF10 SOX11 CNNM1 MAD2L1 TMEM255A HYCC1 CHD7 MARCHF11 PITX1 SLC6A4 RAB17 SPATS2 SMAD6 TRMT9B SRGAP3 GRIP2 GINS4 SFRP1 APLP1 ANKRD50 JAZF1 TRIML2 APC FAM20A KLF12 SAMD11 EPHA4 ICOSLG RGS17 FAM89A ATP11C UNC5D ZWINT KRCC1 TXNRD2 SLC12A2 BIRC5 PRUNE2 SEMA5B CACHD1 MEIS1 PDE3B PREX2 PIK3R5 ARHGEF39 PKIG FGFR2 VRTN GRM3 VCAN CDKN1B RNF8 ADAMTS18 TRIM17 GNPDA1 RTKN2 CCK MARCHF3 CCNA2 REEP1 MYL4 RPRM ZNF792 MCM10 LDLRAD3 ACTC1 NDUFAF8 RAB11FIP4 NYNRIN NUDT1 UNG ETV5 AMOT WWC3 ANKRD36B NET1 CXCR4 ARFGEF3 PTGES3L RASL12 OIP5 ANGPTL2 HMGN2 UCP2 TSHZ2 CNTNAP3B PHACTR1 TMEM64 FERMT2 USP44 BTG2 RNASE1 TCF7L1 MDM4 TRPC4 USP51 MKI67 TMEM125 TSPAN12 SCG5 RIC3 TSPAN2 PCBD1 PHF19 AIF1L CTXN1 ARHGEF40 LYPD1 NEK2 H1-3 LRIG1 ANKRD40 ZNF462 PLK1 MSH2 SSTR2 UBAP2 COL22A1 SMARCC1 APCDD1 MYCL AKR1D1 TYMS MAGEH1 SAMD3 FAT3 ARMH4 FRMD4A C21orf91 P2RY1 PCDH10 SH3GL3 PCDH17 ARHGAP11A C20orf204 PRRG3 TFPI2 EYA2 SCD5 TNFRSF19 ACVR2B DDX46 SH3RF2 ESPL1 SPTSSB PTPN14 MND1 ZNF488 MYEF2 DZIP1L FXYD6 SLC16A9 SYT17 ZNF521 NEXN PTPN13 RAB3B C13orf42 GDF11 CD34 SALL2 FLRT2 PRR5 GAL3ST3 MIXL1 NKX2-5 KLHL23 DSEL SBK1 PPP1R14A REP15 SLC35E4 WASL NUDT14 SKIDA1 IGSF21 EPHB3 MCM5 ZFP42 SLC25A29 RHNO1 S1PR2 CDCA3 ENSA HBE1 ROBO2 SHISA9 TRPA1 TVP23C TUBB4A DACT2 BACH2 ORAI1 KCNH2 CAMKMT GREM2 ELOVL2 RASL11B TAC4 MYOZ3 LYPD6B PHF21B RBP1 USB1 COL1A1 SP8 GPLD1 H1-4 PKDCC CDH13 MRS2 NKD2 CPVL SCT TGFB2 SLC1A1 DPYSL3 ZNF618 HMMR KEL USP1 IGFBP3 PCBP4 ADCY2 GPC4 CHCHD6 FANCD2 HHEX ARHGAP42 CEP55 MESP1 PIEZO2 C14orf132 LRRC34 CDK6 GINS2 PDGFD MEIS3 COL2A1 ZNF708 ZNF181 TMEM100 GLIPR2 SMAD9 VCF2 MCM7 MYL7 TRDN PDE5A CCL2 APOA2 PROCA1 INCENP NOS2 RAP2B CENPA MYO10 BMF MADCAM1 MRAP2 ARHGDIG KIF14 GRIN2B LIMD2 FAM124A MYCN ABCD4 MTUS2 BRCA1 CAPN13 YPEL2 ROR2 HNF1B RFX6 PGM2L1 HLX DEK GNG2 KIFC1 METTL21A COL1A2 MSH6 TMEM185A AGL DNMT3B PSMC3IP DYNLT2 PLCXD3 TBX3 CALB1 CEP85L SHH CHN2 MCM4 CA2 SLC7A11 SYNDIG1 PBK BEND5 STK26 LRRC3 RACGAP1 ROR1 CHD1L OSBP2 OLFM2 NFASC BMP6 CD200 GLT1D1 CCDC181 TVP23A TAFA5 CLVS2 EDIL3 FBXL16 VIPR2 MXD3 DRC11 PDZD4 CDCA7 PRC1 CEP162 HESX1 CCDC18 LAMA1 TNNC1 NLGN4X DLL1 NECTIN1 KITLG FSD1 SLC35F3 DMD MAGI3 CBX1 GAS2L3 UNC5B BBC3 KRI1 TMEM14B SIX3 CDHR3 AKAP12 NREP VANGL1 RAD51AP1 SDC3 C21orf58 GPR161 HNRNPD SHROOM4 TUBA1A ZFP14 DACT1 RADIL NBPF20 PELI1 CENPV TMEM88 RRM2 ZSCAN1 SPHKAP MZT1 BEX1 IRX3 SKP2 CCNG2 BEX2 SERHL2 FOXA2 FJX1 EPHB2 FRAT2 SLC22A3 EFNA5 DHFR GFPT2 FST BAX TMCC2 LRP12 SLC5A3 GPM6A PTCHD1 DIAPH3 ZC3H4 FAM86B1 NRGN FAM78B SPRY4 DENND2C ZWILCH CDC20 CEP70 ANKS1B KHDRBS2 ZNF660 MEX3A FRMD6 DOK6 TMPO LOXL1 NKAIN1 ATAD5 RAPGEF5 ATP2B1 CDC25A ESRRG ZNF667 RFLNA CDCA7L SLC4A8 LMNB2 PDGFRA CACNA1H ARHGAP11B BMPER HABP4 CTSV CDK4 FOXC1 PAX6 BLM ZFHX4 DTL GPRC5B HRK NASP IGDCC3 SIPA1L2 PRLR TGIF2 CHEK1 WFDC2 DUSP4 ITPRID1 FAM222A ECT2 COL4A3 ACTA1 POC1A WNT3 ERBB4 ADGRA2 RGMB UGT3A2 PIF1 SPC24 NECAB1 TMTC1 GLI2 ZNF813 SULF2 CASK DBF4 SHCBP1 CENPW RAC3 AZU1 LRP2 ATP8A2 RNF152 DDHD1 CEP135 FOXH1 GAS7 TMEM98 AEN EZH2 SAPCD2 BFSP1 UNC79 TP53I11 LGI2 CENPN PLEKHG4B H2BC9 SMAGP BATF3 TACC3 SLCO1A2 TMSB15B COL4A1 AEBP1 TEDC2 MCM6 YPEL1 SACK1D SALL4 CHAC1 CRLF1 ADAM19 ITPKB SYTL5 PSPH NMRK2 SPSB4 ZFP69B CLN8 CKS2 LHX1 RXRG DNMT3A SKA2 MMP11 KCNH8 AUNIP MAML3 APELA FOXM1 AP1S2 ANP32B NGF RSPH1 CRIPTO STEAP1B ACKR3 TP53 SPINK5 CLSPN ZBED3 KLF8 FAM13C KIF2C PLSCR2 CCKBR RSRP1 FAM181B CRPPA RFX2 FGFR3 MANEA KNSTRN ARHGAP28 CIT PDZRN3 NSG1 CRYM GRAMD1B LMNB1 FGFR4 SBSPON RTL9 FBN2 ALDH1B1 TUT4 TCEAL5 CELF2 CCDC90B ASNS NXN TPX2 NEK5 SHISAL2B AXIN2 TMEM106C E2F1 PBX1 RBM24 SLC37A1 RCC2 AP3B2 CFAP46 NDRG4 KMT5A EDNRA GPC2 RUMY4 IRX2 GJC1 SIM1 PPFIBP1 SORCS1 VAT1 DYNC1I1 PODXL2 TMEM121B CCDC30 CUX2 HAS2 KANK2 MYO9A ITGA9 CECR2 PSTK NCAM1 CASP8AP2 BUB1 SKA1 LSAMP BORA SPOCK1 TEAD2 AVPR1A CENPH TYRO3 SHISAL2A TLN2 LYPD6 CADPS CDC45 HMGA1 CELF4 BMP7 SEMA6D PODXL TRIM36 RABL6 ST8SIA4 FBLN2 SRGAP1 DBN1 MIS18BP1 FBXO5 SLC5A9 CENPE SLCO2A1 RNF24 SLC7A8 DLGAP5 PLXNA4 CDKN3 ARHGAP24 NEFL GAL FZD5 CST4 NRG1 SNRPF MCF2L2 CNTNAP2 RARB PUS7L PTPN5 LZTS1 MCC NSMCE3 RASGRF2 MNS1 SRSF1 MGAT3 RSPO3 PCLAF IFT22 FAM111B KIF5C CDH12 FGD6 SSBP3 KIF11 ZNF93 ZNF724 CEP112 CDCA4 KIZ DEPDC1 EXPH5 PKN1 DDAH2 TLE2 FGF8 BBS9 CCDC40 CDCA2 LRRN1 HS3ST3B1 DPYSL4 CRABP2 DPPA4 LEFTY1 PRICKLE2 SORL1 KIF23 TAC3 RNF122 CCDC150 RBM46 IL1RAPL1 TK1 PTPRT NEFM OVOL2 BTBD3 ELAVL2 GATA5 TUNAR TAL2 ANK2 HJURP PTN BMP2 FEZ1 BCL7C PLCE1 CENPK LSM5 NES TCF19 FZD8 RMI2 MORN2 RIN2 ZNF611 COL9A2 SYT10 COL6A1 S1PR3 ID2 TCEAL7 CYP27C1 SGO1 FSCN1 OLFM1 MAGEL2 BSPRY WDR86 RIMS2 NALF2 GATA6 TNFRSF25 NODAL LIX1L CLDN3 KIT RASSF10 ID3 ZIC3 ZIC5 SPX SCUBE3 HRH2 R3HDM2 LRRCC1 WNK3 ELAVL4 RUNX1T1 NPY NDC80 HMGCS2 PCOLCE2 CDCA5 MOK ZIC2 RGS5 DLK1 KIF15 NPM3 CENPM GCLC ONECUT2 SLC6A16 CLDN19 CUBN PPIL6 PORCN PRAG1 COL12A1 EPB41L2 CDK1 PLCD1 CDH8 LAMB1 PLPP4 TMCC3 TCEAL2 SLC48A1 TROAP TRIL MYCT1 CCDC81 MARCKSL1 NAV1 NRP2 MMS22L LNP1 CDCA8 AUTS2 PPP1R9A LHFPL6 CTTNBP2 IL34 TNNI3 GPM6B NCAPH CDC25B FAM161A MIS18A FSIP2 PSIP1 PALD1 ISL1 DAAM1 EIF4EBP2 ITGB8 ETV4 LTBP1 CHAF1A PTMS HOXB2 TIAM1 MPPED2 ZFR2 AMHR2 CMBL GPX2 DDC C10orf95 ARSI ZNF608 KIF20B LRATD2 IVNS1ABP ST6GAL2 ID1 SRARP SEMA6B CDC25C RIPPLY3 EOMES UCHL1 NR0B1 DSCAM TMEM150C FANCI PLEKHO1 XXYLT1 LRRC4 UHRF1 IFT81 ELFN1 SPDL1 SOX17 PTPRS LIFR SPRED1 FAM131C IGF2R GREB1 CTNNBIP1 TRIM71 PDGFA CXXC4 SEMA6A PREX1 BHLHE22 PLCL1 TRPM3 BARD1 EPHB6 CIP2A TTK MACROH2A2 ZNF385D ILDR2 THSD7A C1QTNF4 NR6A1 GCNT1 COL4A2 DUSP9 ZMAT1 SGO2 DBF4B KIF26A VIM MELK ODC1 TTN BRIP1 MAPK10 RNF125 PRICKLE1 SSX5 ROBO3 ZNF730 ENO2 KNL1 MEX3B SERINC5 RCAN2 LRIG3 HLA-DPB1 ACTG2 PAQR5 DYNC2I2 UAP1L1 ZNF765 PAQR4 ADAMTS12 TRMT44 TAFA4 HMGA2 TRIM59 TMEM232 SLC29A4 INPP4A SH3PXD2A ANKRD36 CFAP95 DSCC1 FREM2 ASPM COCH DTYMK LGR5 PLAC9 B3GALT1 ELMO1 PIMREG RAD51 DPYS FZD2 ZNF385B CTSF FOXP2 SHISA2 INTU GNG11 JARID2 KCNK12 UGT3A1 MAMDC2 GYPC EFR3B GPR82 INPP5D NLRP1 ZNF814 ABCA12 DNAAF4 NOTCH3 MAP1B RNF130 SCUBE1 RASA2 CENPF PRR4 ZNF738 COL5A2 CDC6 WWC2 RGMA SYNC PARPBP ANLN NUSAP1 SMAD7 TCTN2 ALDH6A1 OTX2 DNMBP FARP1 NIBAN1 NTN1 CERS4 MNX1 WDR76 SCN7A CNKSR2 SOX21 MAP3K12 PRDM1 PLAAT5 RAMP2 SESN1 NUDT4 HELLS TCF4 KCTD16 CCNB1IP1 DONSON NPL MRPS6 SMC4 CARMIL1 GNAZ GPSM2 WASF3 FAM76A LMX1B CCDC141 MAP2K6 KIF18A ITLN2 RASSF3 SLC68A1 CTNNAL1 COL6A2 INKA2 KLF7 CCDC152 TANC1 FGFR1 ANAPC15 PMP22 CRMP1 RAB15 NOG SPC25 CLSTN2 PPFIBP2 LIN28A SLITRK2 CD80 TET1
Column: EMS151900-supplement-Figure_7_Source_Data.xlsx-HLC_D33_DEG-Logfold_change_threshold_1_0

Paper: PMC7617064 (part 18 of 20)
